Gene lists read by software from the paper's tables and supplementary files (Rummagene). Names were converted to human gene symbols, whatever the organism studied; row order is not kept.

Genes (25): ACTB ACTN4 CAPZB CD2AP DECR1 DSTN FLNA FLNB GYS1 INF2 IQGAP1 LRPPRC MYH10 MYH9 MYL6 NCKAP1 NDUFA11 NDUFS1 NUBPL OXSM PDLIM1 RPN1 SLC3A2 SLC7A11 TLN1
Column: 13062_2025_676_MOESM3_ESM.xlsx-corResult-Disulfidptosis

Genes (296): ABCC1 ACADSB ACSF2 ACSL1 ACSL3 ACSL4 ACVR1B ADAM23 AEBP2 AGPAT3 AGPS AIFM2 ALOX12 ALOX15B ALOX5 AMN ANO6 AQP3 ARRDC3 ASNS ATF2 ATF4 ATG13 ATG16L1 ATG3 ATG4D ATG5 ATM ATP5MC3 AURKA BACH1 BAP1 BCAT2 BECN1 BID BMAL1 BRD4 BRD7 BRPF1 CAPG CARS1 CAV1 CBR1 CCDC6 CD44 CD82 CDCA3 CDKN1A CDKN2A CDO1 CEBPG CFL1 CHAC1 CHMP5 CHMP6 CHP1 CISD1 CISD2 COX4I2 CS CTSB CYBB CYGB DAZAP1 DCAF7 DDIT3 DDIT4 DDR2 DLD DNAJB6 DPEP1 DRD4 DUSP1 EGFR EGLN2 EIF2AK4 EIF2S1 ELOVL5 EMC2 ENPP2 EPAS1 FADS1 FADS2 FANCD2 FAR1 FBXW7 FH FOXO4 FTH1 FTL FXN G6PD GABARAPL1 GABARAPL2 GABPB1 GCH1 GCLC GDF15 GJA1 GOT1 GPT2 GPX2 GPX4 GSK3B GSTZ1 HBA1 HDDC3 HELLS HERPUD1 HIC1 HIF1A HILPDA HMGB1 HMOX1 HNF4A HRAS HSD17B11 HSF1 HSPA5 HSPB1 IDH1 IL6 INTS2 IREB2 ISCU JDP2 JUN KDM5A KDM5C KDM6B KEAP1 KLHL24 KMT2D KRAS LAMP2 LGMN LIFR LIG3 LONP1 LRRFIP1 LURAP1L LYRM1 MAFG MAP1LC3A MAP3K11 MAP3K5 MAPK1 MAPK14 MAPK3 MAPK8 MAPK9 MDM2 METTL14 MFN2 MIB1 MICU1 MIOX MLLT1 MMD MMP13 MT1G MTCH1 MTDH MTOR MUC1 MYB NCF2 NCOA4 NF2 NFE2L2 NFS1 NNMT NOS2 NOX1 NOX4 NR1D1 NR1D2 NRAS NT5DC2 OSBPL9 OTUB1 OXSR1 P4HB PANX1 PAQR3 PARK7 PCK2 PEBP1 PEX10 PEX12 PEX2 PEX3 PEX6 PGD PGRMC1 PHF21A PHKG2 PIEZO1 PIK3CA PIR PLA2G6 PLIN4 PML POR PPARG PRDX1 PRDX6 PRKAA1 PRKAA2 PRKCA PSAT1 PTEN PTGS2 PTPN6 QSOX1 RB1 RELA RGS4 RIPK1 RPL8 RPTOR RRM2 SCD SCP2 SELENOI SESN2 SETD1B SIRT1 SIRT3 SLC11A2 SLC16A1 SLC1A5 SLC25A28 SLC2A1 SLC2A12 SLC2A3 SLC2A6 SLC2A8 SLC38A1 SLC39A7 SLC3A2 SLC40A1 SLC7A11 SLC7A5 SMAD7 SMG9 SMPD1 SNCA SNX4 SNX5 SOCS1 SP1 SQSTM1 SRC SREBF1 SREBF2 SRXN1 STAT3 STEAP3 STMN1 SUV39H1 TBK1 TFR2 TFRC TGFB1 TGFBR1 TIMM9 TIMP1 TLR4 TMBIM4 TNFAIP3 TOR2A TRIB3 TRIM21 TRIM26 TSC1 TSC22D3 TTPA TUBE1 TXNIP TXNRD1 UBC ULK1 ULK2 USP11 USP7 VDAC2 VEGFA WIPI2 WWTR1 YAP1 YTHDC2 YWHAE YY1AP1 ZEB1 ZFP69B
Column: 13062_2025_676_MOESM3_ESM.xlsx-corResult-Ferroptosis

Genes (316): ABCC1 ACADSB ACSF2 ACSL1 ACSL3 ACSL4 ACTB ACTN4 ACVR1B ADAM23 AEBP2 AGPAT3 AGPS AIFM2 ALOX12 ALOX15B ALOX5 AMN ANO6 AQP3 ARRDC3 ASNS ATF2 ATF4 ATG13 ATG16L1 ATG3 ATG4D ATG5 ATM AURKA BACH1 BAP1 BCAT2 BECN1 BID BMAL1 BRD4 BRD7 BRPF1 CAPG CAPZB CAV1 CBR1 CCDC6 CD2AP CD44 CD82 CDCA3 CDKN1A CDKN2A CDO1 CEBPG CFL1 CHAC1 CHMP5 CHMP6 CHP1 CISD1 CISD2 COX4I2 CS CTSB CYBB CYGB DAZAP1 DCAF7 DDIT3 DDIT4 DDR2 DECR1 DLD DNAJB6 DPEP1 DRD4 DSTN DUSP1 EGFR EGLN2 EIF2AK4 EIF2S1 ELOVL5 EMC2 ENPP2 EPAS1 FADS1 FADS2 FANCD2 FAR1 FBXW7 FH FLNA FLNB FOXO4 FTH1 FTL FXN G6PD GABARAPL1 GABARAPL2 GABPB1 GCH1 GCLC GDF15 GJA1 GOT1 GPT2 GPX2 GPX4 GSK3B GSTZ1 GYS1 HBA1 HDDC3 HELLS HERPUD1 HIC1 HIF1A HILPDA HMGB1 HMOX1 HNF4A HRAS HSD17B11 HSF1 HSPA5 HSPB1 IDH1 IL6 INF2 INTS2 IQGAP1 IREB2 ISCU JDP2 JUN KDM5A KDM5C KDM6B KEAP1 KLHL24 KMT2D KRAS LAMP2 LGMN LIFR LIG3 LONP1 LRPPRC LRRFIP1 LURAP1L LYRM1 MAFG MAP1LC3A MAP3K11 MAP3K5 MAPK1 MAPK14 MAPK3 MAPK8 MAPK9 MDM2 METTL14 MFN2 MIB1 MICU1 MIOX MLLT1 MMD MMP13 MT1G MTCH1 MTDH MTOR MUC1 MYB MYH10 MYH9 MYL6 NCF2 NCKAP1 NCOA4 NDUFA11 NDUFS1 NF2 NFE2L2 NFS1 NNMT NOS2 NOX1 NOX4 NR1D1 NR1D2 NRAS NT5DC2 NUBPL OSBPL9 OTUB1 OXSM OXSR1 P4HB PANX1 PAQR3 PARK7 PCK2 PDLIM1 PEBP1 PEX10 PEX12 PEX2 PEX3 PEX6 PGD PGRMC1 PHF21A PHKG2 PIEZO1 PIK3CA PIR PLA2G6 PLIN4 PML POR PPARG PRDX1 PRDX6 PRKAA1 PRKAA2 PRKCA PSAT1 PTEN PTGS2 PTPN6 QSOX1 RB1 RELA RGS4 RIPK1 RPL8 RPN1 RPTOR RRM2 SCD SCP2 SESN2 SETD1B SIRT1 SIRT3 SLC11A2 SLC16A1 SLC1A5 SLC25A28 SLC2A1 SLC2A12 SLC2A3 SLC2A6 SLC2A8 SLC38A1 SLC39A7 SLC3A2 SLC40A1 SLC7A11 SLC7A5 SMAD7 SMG9 SMPD1 SNCA SNX4 SNX5 SOCS1 SP1 SQSTM1 SRC SREBF1 SREBF2 SRXN1 STAT3 STEAP3 STMN1 SUV39H1 TBK1 TFR2 TFRC TGFB1 TGFBR1 TIMM9 TIMP1 TLN1 TLR4 TMBIM4 TNFAIP3 TOR2A TRIB3 TRIM21 TRIM26 TSC1 TSC22D3 TTPA TUBE1 TXNIP TXNRD1 UBC ULK1 ULK2 USP11 USP7 VDAC2 VEGFA WIPI2 WWTR1 YAP1 YTHDC2 YWHAE YY1AP1 ZEB1 ZFP69B
Column: 13062_2025_676_MOESM4_ESM.xlsx-COX_TCGA-gene

Genes (28): ALOX12 BID CBR1 CDKN2A CHMP6 COX4I2 DDIT3 DECR1 DRD4 FH HSPB1 MAPK1 MAPK9 MMD MYB NOS2 NOX1 NOX4 OXSM PHF21A PLIN4 PRDX1 PTPN6 SCP2 SLC2A3 TIMP1 USP7 YTHDC2
Column: 13062_2025_676_MOESM5_ESM.xlsx-Supplementary_Table_4-Gene

Genes (17): ALOX12 BID CDKN2A CHMP6 COX4I2 DDIT3 DRD4 MAPK9 MMD NOS2 NOX4 OXSM PLIN4 PTPN6 SLC2A3 TIMP1 USP7
Column: 13062_2025_676_MOESM6_ESM.xlsx-coef_table_lasso1-Gene

Genes (8): ALOX12 CHMP6 COX4I2 DDIT3 MMD NOS2 NOX4 PTPN6
Column: 13062_2025_676_MOESM7_ESM.xlsx-TCGA_muticox-Gene

Paper: PMC12278666
